Paper: PMC4051352
Source: Rummagene, which extracts columns of genes from supplementary tables. Genes are given as human symbols even where the study used another organism, and not in the table's order.

Column: proteomes-01-00275.nxml--Gene
Caption: shared by all three mammals’ saliva, those shared by only two of the three (**Table 1**)  Rodent salivary protein matches with human (orthologous/paralogous genes)A2MG--------(paralog)AMY1AMY2AAGTBPIFA2BPIB1BPIP1BPIP2CA6C6orf58CST5Cst4CRISP3EGFGGHGRNKLK1LPOLCN1MA2B1NUCB2PIGRPIPPRH1-PRR4PRSS1RNASE1ALBSMR3ATCN2TFWFDC2
Genes (23): GGH WFDC2 EGF NUCB2 SMR3A PIP CRISP3 RNASE1 ALB LPO TF C6orf58 TCN2 AMY2A AGT LCN1 BPIFA2 GRN CST5 CA6 PIGR PRSS1 KLK1
